Gene lists read by software from the paper's tables and supplementary files (Rummagene). Names were converted to human gene symbols, whatever the organism studied; row order is not kept.

Genes (6): CASP3 EGFR ESR1 MAPK8 MMP9 TP53
Column: fphar-13-907831.nxml--Gene
Caption: Molecular docking scoresTP53CASP3MAPK8MMP9EGFRESR1

Paper: PMC9343851
